Paper: PMC10352754
Source: Rummagene, which extracts columns of genes from supplementary tables. Genes are given as human symbols even where the study used another organism, and not in the table's order.

Column: APJCP-24-1187.pdf-3-Gene
Genes (19): ALK, APC, CSF1R, EGFR, ERBB4, FGFR3, FLT3, HRAS, IDH1, KDR, KIT, KRAS, MET, PDGFRA, RET, SMAD4, SMARCB1, STK11, TP53

Column: APJCP-24-1187.pdf-5-Gene
Genes (24): AKT1, ALK, APC, ATM, CTNNB1, EGFR, ERBB4, FBXW7, FGFR3, KDR, KIT, KRAS, MET, MLH1, MPL, NRAS, PDGFRA, PIK3CA, PTEN, RB1, RET, SMAD4, SMO, TP53

Column: APJCP-24-1187.pdf-6-Gene
Genes (7): ATM, JAK3, KDR, NOTCH1, PTEN, SMO, TP53

Column: APJCP-24-1187.pdf-7-Gene
Genes (17): APC, ATM, CTNNB1, EGFR, ERBB4, KDR, KIT, KRAS, MET, MLH1, PDGFRA, PIK3CA, PTEN, RB1, SMARCB1, STK11, TP53
